Gene lists read by software from the paper's tables and supplementary files (Rummagene). Names were converted to human gene symbols, whatever the organism studied; row order is not kept.

Genes (1609): IRX4, GLI2, SREBF2, PDX1, ZNF433, ZNF441, ZNF623, FOXD1, ZNF98, ZNF232, ZNF555, PURG, ZNF385D, CUX2, E2F5, ZNF71, ZNF658, WT1, ZNF844, SETDB1, ZNF611, KDM2B, ESR2, SOX12, IRX1, ZKSCAN1, ZNF519, CXXC1, ZBTB1, ZNF668, SOX3, TSHZ3, OVOL3, THAP6, ZNF764, ZNF444, FOXJ2, ZNF883, FOXO3, HMX2, ZNF506, KLF15, UBP1, MYPOP, TFAP2A, XPA, ZNF84, GLI1, KLF6, ZNF467, ZNF77, TBPL2, DUX4, LHX3, ETV4, ARID3C, ZIC4, OTP, HSFY1, AHR, NR1I2, ZBTB48, ZNF253, RFX5, ZNF621, ZNF585A, ZNF692, ZBTB38, PURA, ARID5A, TBX5, VEZF1, MYF6, ZNF843, ELK1, NPAS4, TCFL5, NKRF, GLIS3, OLIG3, ZNF716, ZNF320, ZNF697, PAX3, MKX, NANOGNB, LBX1, HOXA13, AKNA, DMRTB1, ZNF496, ZFP82, RREB1, DPF3, ZNF594, FOXK2, ZNF500, ZNF615, HOXB6, HOXB5, ZNF225, ZNF566, GATA5, NEUROD2, PAX9, FOXI2, ELF5, HEY1, HOXD9, ZNF564, OSR2, ZNF816, ZNF74, HIVEP2, TBX19, DRGX, SMAD4, MBD6, PAX1, HOXA7, FLI1, ARID2, HES1, HOXD3, E2F3, ZNF239, ZBTB14, SAFB2, ZNF429, ZNF711, EPAS1, GZF1, RARB, ZNF530, ZNF34, REST, MYBL1, ZMAT4, RUNX1, ZNF43, ZNF157, ZNF497, ZNF143, SOX11, ARX, NR3C1, TET2, BATF, SP9, SPEN, EBF1, ZNF879, ZNF112, ZNF212, HMG20A, REXO4, GTF2IRD1, GATA4, POU3F1, ZNF16, TLX1, ZNF256, TCF7L1, ZNF728, ZNF805, ZNF829, BCL6B, YBX1, ATF5, ZBTB10, MLX, GRHL2, ZBTB12, LHX5, ZNF343, ZNF217, ZNF850, RFX7, ZMAT1, ETV6, FERD3L, ASH1L, ZNF283, ZNF726, TRPS1, HIC1, KLF16, ANKZF1, BACH2, ZNF514, ZNF740, HEY2, LHX2, GCM1, ZNF282, ZNF431, ZNF175, SALL1, ESRRG, ZNF12, TBX21, PRDM13, FOXO4, ZNF674, TBP, ZNF227, ZNF324B, TOPORS, PITX2, ZUP1, HELT, ZNF333, EGR3, MXD4, DRAP1, ZBTB26, ZBED6, PITX3, ISL2, ZNF770, ZNF560, PRDM1, ZNF518B, BRF2, DMRTA2, L3MBTL4, ZNF267, NR1H3, ZNF32, HIC2, KLF7, ZNF280A, ZNF837, MAZ, ONECUT2, STAT6, ZBED4, ZNF284, SPZ1, ZNF221, ATOH8, TBX1, ZNF470, ZBTB7C, TEAD2, AKAP8, GLIS2, TCF23, UNCX, SMAD3, ZNF576, SON, ZNF138, ZNF33A, ZNF365, EGR1, FOXD4L3, GLI3, ZNF273, ZNF708, NR2E1, GSX1, JDP2, TBR1, ZNF462, ZNF664, ZNF704, NR2F2, NR1H4, GTF2IRD2, ASCL1, ZSCAN20, ZNF136, HAND2, INSM2, THAP1, FEZF1, TSC22D1, ZNF425, NME2, ZNF784, ZNF44, GSC2, TCF7, ZNF813, ZNF211, ZBTB8B, EBF4, ZNF536, IRX3, ZNF687, ZNF180, ZSCAN5C, LTF, PAX5, EBF3, ZNF597, ZNF148, ZNF396, FBXL19, AHDC1, PAX2, EN1, ZIC2, IRF3, ZNF202, RORC, HSF5, IRF4, ZNF761, MSANTD3, OVOL2, GPBP1L1, THRA, NANOGP8, ADNP, ZNF205, DDIT3, NFIX, ZNF264, ZNF226, HNF4G, ZNF133, ZNF93, FOXF2, HOXC9, BHLHE23, ZNF614, HOXD10, KLF12, VDR, CAMTA2, ZFP69, SP5, ZNF334, HOXC12, JRKL, MSANTD1, ZNF215, NR5A1, PRDM15, RBSN, PAX4, ZBTB41, ZFPM2, HOXC11, EN2, PCGF2, KLF2, HOXB7, ARNT, ZNF354B, ZNF737, EHF, SETBP1, ZNF45, TLX3, GFI1, CXXC5, ZNF841, TTF1, CBLL2, ETV1, OLIG2, ZNF214, DPRX, MGA, TBX3, CASZ1, HNF4A, MBD3, ZNF511, NR4A3, MYSM1, BMAL2, ZNF546, HOXD12, ZNF229, CREB1, PRDM10, NR1I3, ATF7, ESX1, ZNF592, GPBP1, TBX2, ALX1, CREM, HSF4, ZNF773, PKNOX2, SPDEF, TMF1, ZNF783, MBNL2, ZNF599, HSFX2, ZNF100, ZNF326, PREB, ZNF316, SP100, DMBX1, ZSCAN23, ZNF596, MNT, JUN, TBX18, ZKSCAN2, ZNF691, FOS, CRX, POU4F1, DMTF1, ZFP30, ZIC3, TFAP2C, FEZF2, GATA6, RFX2, RORB, ERF, ZGLP1, ZBTB35, SAFB, NANOG, ZNF85, BARX1, BMAL1, GFI1B, CPEB1, ZNF616, ZNF562, SOX15, CREB3L4, MAFF, THRB, ZNF329, RHOXF1, ZNF439, STAT2, BCL11B, ZNF490, ZNF200, ZNF92, CHAMP1, ZNF583, GBX1, TIGD4, ZNF768, USF3, HDX, SP6, ZEB1, ZNF880, FOSL1, ZNF454, ZNF814, CENPX, ZNF395, ZNF276, ZNF705G, TCF12, HNF1B, TBPL1, ZNF324, MEOX2, FOXN3, AIRE, ZNF680, ZNF174, CSRNP2, IRX2, ZNF554, ZFP2, ZNF101, EEA1, ZNF414, HOMEZ, ZSCAN5A, ZNF257, STAT5B, SRF, ELF1, NFATC1, SKOR1, DUXA, SNAPC2, HAND1, NEUROG2, ZNF346, LCOR, TIGD2, HOXB3, MTERF3, ZNF311, NACC2, JUNB, ZNF2, CSRNP1, ZNF727, NR3C2, ZNF860, ZNF445, HOXA11, ZNF223, MLXIPL, ZNF300, ZNF772, ZBTB7A, ELK4, MESP2, TSHZ1, HOXD8, LHX9, ZBED1, ETV3L, ZBTB22, MTF2, ZNF607, HIVEP3, IRX5, ZNF552, FOXF1, CDX1, FOXE1, TP73, HOXB9, MIXL1, HMGA2, ZFP62, MECOM, ZSCAN30, SOX17, ZNF107, TBXT, TERF1, DOT1L, ZBTB9, KLF11, TPRX1, PTF1A, ZNF641, ZNF559, RBPJ, HNF1A, IRX6, ZNF487, NR4A1, ZNF446, ZNF189, STAT1, ZNF549, NFATC4, THAP7, ZNF492, ZNF428, ZNF776, CC2D1A, FOXO1, THAP9, ZBED5, ZNF345, EOMES, KCMF1, USF2, ZNF626, GSX2, RAX, ZBTB2, ZNF146, ZNF706, BARHL2, NFE2L2, CCDC17, ZSCAN10, ZNF76, ZNF771, IRF6, SOX5, FOXO6, ZNF81, MBD4, ONECUT1, HSFX1, EVX1, TBX6, RELB, YY2, ZNF613, TRERF1, KDM5B, ZNF581, MYF5, ZFP41, ZNF585B, ARNT2, TIGD1, POU5F1, POU5F2, ZNF280C, RBAK, SCMH1, TRAFD1, ZNF543, LEUTX, ZSCAN26, THAP12, MBD1, NRF1, ZFP14, BCL11A, FOXS1, SP140, NHLH1, FOXQ1, ZBTB39, PBX1, PKNOX1, ZNF280B, ZBTB42, HOXC13, KMT2A, GATA1, NEUROD1, PHF21A, THAP8, PRDM8, BAZ2A, ZNF561, NCOA2, ZSCAN2, ZNF512, IRF9, SOX21, PBX4, POU6F2, PRDM2, BHLHE41, FOXP3, ZNF713, MEIS3, TEAD1, CENPA, ZNF384, SP140L, ZNF3, TEF, CHCHD3, ZNF404, DMRTC2, HMBOX1, ZNF684, ZNF8, CDX2, FOSL2, ZNF878, ARID3B, RHOXF2, TWIST2, ZKSCAN3, YBX2, ZNF852, SOX4, ZNF676, ZNF598, ZNF683, TAL1, ZNF254, PAX7, RBPJL, HOXA3, PRDM6, ZNF586, PRRX1, ZNF618, TGIF1, ZNF578, ZNF512B, ZNF140, CREBZF, SGSM2, MAF, ZXDB, RBCK1, ZNF606, ZNF350, ZNF677, TFEB, FOXH1, ZNF853, DLX4, CEBPA, GLMP, DPF1, TBX15, FOXI1, ZNF219, TCF15, HINFP, PPARD, ZBTB46, ZNF587, BATF2, OTX1, NFX1, PBX3, SREBF1, BBX, KLF5, BACH1, ZNF865, ZSCAN1, ZNF154, ZBTB33, NR1D2, HOXA2, XBP1, PBX2, ZNF528, ZNF695, CREB3, FOXK1, SHOX, ZNF420, MTERF2, CEBPB, ATF6, HOXC4, PROX2, ZFP42, LYL1, HES6, ZNF518A, EMX2, ZNF438, PRDM14, TBX4, NPAS1, BHLHA15, LEF1, RAG1, ZNF595, JRK, THYN1, ZBED3, TFDP3, E2F1, ALX4, ZBTB4, PAX6, SOX10, BPTF, ZNF628, OTX2, SOX2, CENPS, NFXL1, HOXD13, E2F8, MLXIP, FAM170A, ZNF747, FOXD4L5, CREB3L3, ZNF526, CTCF, CENPT, PURB, CREB3L1, REPIN1, DBX2, ZNF408, LHX8, TFAP2B, ZBTB5, PPARG, PLSCR1, ZNF502, VSX1, EVX2, ZNF483, KLF10, ETV3, ZNF573, RLF, ZNF83, ZNF410, ZNF556, AEBP1, HIF3A, ZNF790, MEIS1, ZNF121, FIZ1, ZNF197, ZNF10, JUND, ZNF79, DACH2, HOXA6, MEF2B, TGIF2LY, RXRA, HOXB8, MEOX1, ZNF14, ZNF302, ZSCAN9, ZNF274, TET3, TEAD3, ZNF778, NCOA1, SP8, ZFP64, ZBTB21, ZNF367, ZNF705A, MZF1, NEUROD6, ZNF750, NOTO, SKI, TCF24, HOXA4, ZNF875, FOXP4, RUNX2, ZNF782, ZSCAN16, NAIF1, ZNF41, SP1, SOHLH1, ZNF485, ZNF765, HOXA1, ZNF681, ZBED11, MITF, MTERF4, ZNF736, E2F2, ZNF648, ZNF804A, ZNF415, HLF, ANHX, EGR2, NR2F6, DMRT3, ATF2, FLYWCH1, ZNF222, ZNF337, ZNF281, USF1, ZNF835, BHLHA9, SOX7, ZNF426, ZNF808, KLF9, KLF1, ZNF800, SNAI2, SMAD9, ZNF529, FOXA3, SOX13, FOXC2, E2F6, ZFHX2, ZNF793, DLX3, ZNF831, AKAP8L, ZFP3, TFE3, SIX3, ZNF544, ZSCAN12, MTERF1, NFIL3, ZC3H8, NRL, LBX2, ZNF7, MYC, ZBTB17, ZBTB40, ZNF780B, SCX, ZNF653, ZNF236, ZNF821, FOXD4L4, RFX3, ZNF362, GATAD2B, RARA, ZNF551, ZNF66, ZNF729, FOXD3, KMT2B, HLX, ZNF714, TGIF2LX, KLF13, ZNF250, IKZF3, PLAG1, OLIG1, ZBTB3, ESRRA, ZNF280D, PITX1, TCF21, ZBTB43, DNMT1, ATF6B, TFAP4, PPARA, SP110, MYRFL, ZNF382, ZNF672, ZSCAN4, POU4F2, PRDM5, ZNF124, LIN28B, GTF3A, ZNF799, FOXL2, POU2F1, SHOX2, ZSCAN5B, ZNF775, ZNF407, RORA, SOX9, ZNF652, SIX4, NFKB1, GABPA, ZZZ3, NEUROG1, KLF3, GMEB2, FOXR2, MEF2D, DEAF1, ZNF391, CPXCR1, ZHX3, NR2E3, ZNF705D, DMRTA1, POU3F3, INSM1, LHX1, ZNF383, ZNF207, MYT1L, ZBTB7B, HOXA9, ZNF507, NOBOX, ZNF609, ZNF234, FEV, MYCN, SRCAP, ZNF443, SOHLH2, ZNF181, TFCP2, ASCL5, DBX1, ZNF513, ZNF660, ZNF69, TFEC, ZIC1, ZNF322, ZNF629, SIX5, ZNF20, ZNF268, TET1, PROX1, ZNF845, POU2F3, ZNF461, SALL4, MEIS2, ZNF275, ZNF608, SPI1, ERG, ZNF195, THAP5, NHLH2, NR5A2, ZNF318, ZNF548, SP2, TFDP1, ARID3A, MXD3, ZXDC, ADNP2, EGR4, IRF2, ZBTB11, NEUROG3, ZNF479, ZNF678, SIX6, TLX2, GATAD2A, SCRT1, ZNF417, BNC2, TBX22, FOXD2, PEG3, SOX30, ZFX, RXRB, PA2G4, EMX1, ZNF730, TBX10, BSX, ZNF569, ESRRB, ZNF474, TAL2, BAZ2B, MXI1, CIC, ZSCAN18, RARG, ZBTB6, SCML4, ZNF710, ZNF610, ZNF35, THAP10, POU3F2, LIN54, RUNX3, NR1D1, THAP2, CSRNP3, CBX2, FOXB1, ZNF385B, ZNF746, GTF2IRD2B, ZNF541, ZNF135, ZFHX3, ASCL3, ZNF263, ESR1, ONECUT3, ZNF605, FOXD4L1, ZXDA, MYB, PATZ1, ZNF132, SOX6, HOXB1, DZIP1, KCNIP3, ZNF525, ZNF287, ZNF28, SMYD3, ZNF75A, ZNF791, ZNF33B, IRF1, AEBP2, ZNF341, ZNF646, KLF17, ZBED2, ZNF625, ZSCAN22, CREB3L2, NFATC2, SATB2, GBX2, HES3, HES7, ZNF235, PLAGL2, RFX6, ZNF700, ZKSCAN7, FOXN2, ZNF655, ETV5, ZNF451, POU5F1B, ZNF114, GLYR1, CLOCK, ZNF707, ZNF580, ZNF671, ZNF587B, SPIC, BCL6, NFIC, CREB5, ZIM3, FOXL1, PRMT3, ZBTB16, ZNF169, MESP1, ZNF317, ZNF575, FOXM1, ZSCAN21, FIGLA, TIGD7, ZNF177, RFX4, L3MBTL1, HOXD11, HES2, FOXN4, GATA2, TERF2, ZNF724, LIN28A, ZNF488, ETV7, ZNF251, NR2F1, E2F7, ZNF644, ZNF649, SMAD5, ZNF471, ZNF117, PHF20, ATMIN, HOXD1, ZNF789, ZNF675, GRHL1, SLC2A4RG, ZNF630, ZNF766, SOX8, ZFP37, ZNF248, ZNF430, FOSB, CEBPD, ZKSCAN8, ZNF705B, NFKB2, ETS2, RAX2, FOXR1, PRDM9, HMGN3, ZNF699, SIX2, ZNF567, MYOD1, RELA, ZNF619, ZNF416, ZNF385C, CGGBP1, ZNF347, HBP1, HIF1A, ZNF584, ZNF749, ZBTB32, ARGFX, YBX3, TCF7L2, ZNF571, ZNF589, ZBTB25, THAP3, LHX6, ZNF689, ZNF787, ZNF141, ZNF785, SCRT2, TFAP2D, PRDM4, HOXA5, GLIS1, FOXJ3, ZBTB8A, ZNF304, FOXA2, ZNF527, ZNF558, ZHX2, ZNF442, ZNF331, NFYA, SKOR2, ZNF25, SNAPC4, TP63, SETDB2, ZNF354A, FOXC1, ZNF224, HOXC6, ZNF721, ZNF22, ZNF366, ZFP92, E4F1, ZNF823, TSHZ2, FOXD4L6, MSANTD4, ZNF394, HOXC10, ZNF486, STAT3, HSF2, ZNF717, TIGD3, ZNF732, FOXN1, VAX1, ZFP57, HEYL, ZNF662, ZNF182, TFAP2E, TERB1, MYBL2, ZIM2, AR, BARHL1, SALL2, LHX4, KLF4, TIGD6, HES4, TCF3, ZNF524, ELK3, TCF4, SNAI1, TFCP2L1, ZNF418, HOXB4, MYCL, ZNF335, MSX2, DLX5, PCGF6, ZNF397, HOXA10, SP7, PRR12, ZNF436, ZBTB49, RHOXF2B, ZNF703, PHOX2B, ETV2, ZNF398, AHCTF1, ZNF574, ZNF557, IKZF5, ZNF792, PHOX2A, ZNF277, ZKSCAN5, ZNF480, HES5, SKIL, ZNF30, ZNF654, ZNF266, LCORL, MYOG, ZBTB34, ZNF735, MYT1, ZFPM1, MSGN1, MYNN, HOXB2, SOX14, CARF, ZFP69B, ZNF774, ZNF419, ETS1, TCF20, ZNF550, ZNF37A, ZNF213, SNAI3, SMAD1, FOXD4, ALX3, GATA3, KLF14, ZNF532, ZNF432, RXRG, AHRR, ZNF777, MTF1, ZNF449, ZNF572, IKZF4, MAFG, PRDM16, ZNF142, ZFP28, ZNF493, SOX1, TIGD5, ZNF484, TWIST1, FOXB2, ZSCAN32, ZNF285, ZNF160, CREBL2, STAT5A, ELF4, CEBPZ, NCOA3, POU6F1, MAX, ISX, CUX1, ZNF319, EBF2, HMX1, SOX18, DLX1, FOXE3, OSR1, ARID5B, ZNF469, ZGPAT, MEF2A, ZBTB18, SNAPC5, CDX4, BHLHE40, NFE2, NR2C2, ZNF503, ZNF836, PAX8, ZNF70, ASCL4, KAT7, PRRX2, TBX20, HOXB13, ARHGAP35, ZNF620, GLI4, RFX8, ZNF57, ZNF547, ZNF846, ZNF385A, ATOH1, ZNF600, ZBTB45, HSFY2, ZNF570, ZNF90, ZNF718, ZNF565, ATF4, WIZ, ZNF440, MAFB, ZNF891, ZNF888, ZNF540, GRHL3, MAFK, THAP4, POU4F3, FOXA1, ZNF682, ZBTB44, DLX6, ZNF534, REL, ZNF670, ZNF354C, ZNF667, FOXG1, CDC5L, VAX2, ZNF679, HOXC5, NR2C1, ZNF696, ZHX1, NFE2L1, LMX1B, HMX3, ZNF286A, ZNF296, FOXP1, TGIF2, ELF2, ZNF516, BATF3, NR4A2, ZNF501, SP4, ZNF423, ZNF18, DR1, HMG20B, ZNF510, ISL1, NFATC3, ZNF80, IRF7, SIX1, CXXC4, MEF2C, MSC, TFDP2, YY1, SCAND3, ZNF233, DBP, ELF3, VENTX, HOXC8, GSC, ZNF358, SEBOX, GCM2, SALL3, ZNF24, KIN, RFX1, ATOH7, ZFP1, PRDM12, ZSCAN29, ATF1, ZIC5, GTF2I, ZNF165, PROP1, ZNF669, IRF5, NFYC, ZNF763, ZNF577, ZNF579, ZNF260, ZKSCAN4, HIVEP1, NR6A1, ZNF780A, ZNF292, ZNF99, ZFY, SRY, ZNF639, GTF2B, ZFHX4, ZNF75D, TP53, NFAT5, ZNF830, ZBTB37, ZBTB47, ZNF26, ZNF517, ZSCAN25, MAFA, CEBPG, HSF1, SIM1, NPAS2, MYRF, JAZF1, HESX1, ST18, ZNF786, ASCL2, PLAGL1, CEBPE, DMRT2, PIN1, ZSCAN31, PGR, ZNF665, MSX1, HMGA1, NFYB, ZNF155, SATB1, SPIB, L3MBTL3, E2F4, MXD1, NR0B1, TEAD4, OVOL1, ZNF473, KDM2A, FOXP2, ZBTB20, ZNF17, DACH1, ZBTB24, ZNF627, IRF8, ZFP90, ZNF827, MECP2, FOXI3, POU3F4, POU2AF1, ZNF19, GMEB1, POGK, HHEX, DLX2, ZNF468, ZNF208, PHF1, ZNF230, NR1H2, ZFAT, LMX1A, STAT4, ZNF563, NFE2L3, ZNF23, IKZF1, ZNF582, MNX1, ZNF134, BARX2, IKZF2, CAMTA1, ZNF804B, ZNF701, POU2F2, NPAS3, ZNF688, ZNF709, BNC1, NFIB, HOXD4, ZNF568, ZEB2, ZNF91, CENPB, KLF8, DNTTIP1, ZNF48, POU1F1, ZNF521, ZNF491, SIM2, SP3, ZNF460, CTCFL, THAP11, ATF3, ZNF624, ZNF184, ZFP91, DMRT1, FOXJ1, VSX2, BHLHE22, NEUROD4, MBD2, NFIA, ZIK1
Column: Table_4.xlsx-Sheet1-TF
Caption: attached in Supplementary Tables 1–3. The upstream transcript factor prediction results were attached in **Supplementary Table 4**  Click here for additional data file

Genes (32): BMP4, SLC14A1, CHRDL1, RPS4Y1, KRT23, ZNF532, ASPN, WIF1, MGP, DACT1, SULF1, SPP1, FAP, SGCE, THBS2, PLN, SPOCK1, COL16A1, CTHRC1, F13A1, COMP, COL10A1, TUBB2B, GRP, TMEM45A, GASK1B, VIP, SLIT2, AMIGO2, BAMBI, COL11A1, STMN2
Column: Table_1.docx-0-Name
Caption: cancers from a comprehensive analysis of the microarray datasets with RobustRankAggreg methods (Figure 1A, **Supplementary Table 1**)  Click here for additional data file

Genes (21): TNFRSF11A, TNFRSF17, MUC4, LCN2, CXCL11, CXCL1, TK1, GMDS, CXCL3, PCK1, BLNK, CXCL13, JCHAIN, CASP1, PIGR, PDZK1IP1, CXCL10, ASS1, MUC5AC, CXCL9, OLFM4
Column: Table_1.docx-1-Name
Caption: cancers from a comprehensive analysis of the microarray datasets with RobustRankAggreg methods (Figure 1A, **Supplementary Table 1**)  Click here for additional data file

Paper: PMC7876250
